Paper: PMC9633816
Gene lists read by software from the paper's tables and supplementary files (Rummagene). Names were converted to human gene symbols, whatever the organism studied; row order is not kept.

Column: 41598_2022_Article_21667.nxml--Unnamed_0
Caption: glyceraldehyde-3-phosphate dehydrogenase (GAPDH). The primer sequences used in real-time PCR were shown in Table **1**  Primer sequencesP2X1P2X2P2X3P2X4P2X5P2X6P2X7P2Y1P2Y2P2Y4P2Y6P2Y12P2Y13P2Y14MrgprB2GAPDH
Genes (15): GAPDH, P2RX1, P2RX2, P2RX3, P2RX4, P2RX5, P2RX6, P2RX7, P2RY1, P2RY12, P2RY13, P2RY14, P2RY2, P2RY4, P2RY6
